Gene lists read by software from the paper's tables and supplementary files (Rummagene). Names were converted to human gene symbols, whatever the organism studied; row order is not kept.

Genes (330): MYBPC1, NAA10, PTPN11, EPS8L2, CDK5RAP3, MAP1B, ESR2, BAG3, ANKRD1, DYSF, NFS1, DNAJC3, INTS3, PWP2, EHD2, BRAF, SYMPK, PGAM5, SKAP2, STIP1, RGS10, PTPN1, RBBP4, TSFM, UNC93B1, CTR9, NTMT1, TUBA1B, HMOX2, MANF, KRI1, WDR74, NOLC1, PRPS1, ECEL1, CTBP2, SOX2, HTT, BOP1, WDR36, NACC2, HDAC6, DCAF13, TRIM25, HSPA14, RC3H1, ZNF746, PGM1, ATXN1, ARFIP1, IFT38, HDAC11, BMS1, SUPT16H, PIK3CA, RC3H2, APEX1, FTSJ3, LETM1, DDX27, NAA50, HDLBP, NLE1, RRS1, PPM1G, TRIM28, DNAJC21, NDRG1, DDX31, APP, GRPEL1, RECQL, TARDBP, GNL2, ARAF, KIF14, SCO2, DNAJB12, SH3GL1, ANP32E, TTLL12, TTC1, CYLD, MAP2K2, SSRP1, RPP30, SLC29A1, TP53, KCNE3, MLF2, PRKAR1A, FBXW7, ESRRB, TCEA1, NR2C2, KRT13, BCCIP, HDAC4, PRKACA, PHPT1, NOP2, RPF2, MLF1, WDR3, DNMT1, PPME1, HSPA8, ADSL, HSPH1, SIRT2, CIAO2A, PKM, BAG4, DDX10, NSUN2, OBI1, RELA, RPUSD2, RPL4, XPO1, CLTA, HSPA6, MECOM, BRMS1, PDCD11, LRRK2, BLVRA, EIF4G2, MBNL1, F11R, REC8, RCL1, AKT1, MYOM1, ATG16L1, HSPA1B, HSPA9, HIF1A, MATR3, QSER1, EBNA1BP2, DIS3, CUL3, DNAJC7, CIAO2B, DNAJB8, STAM, TUBB4B, CYRIB, PLEKHA4, NRSN1, TUBA1A, DTYMK, BAG2, METTL3, URB1, ZNF211, TOR1AIP1, HSP90AA1, CCDC6, ITFG1, SNX2, GPX8, CAPRIN1, NIFK, LMNB1, MGST1, DNAJB2, AARSD1, SLX9, NOL8, STK26, CCND1, RPL6, FKBP5, ZNF644, CHD1, RPL15, SPRTN, MAPK6, HSPA2, SNX4, IDH2, TMEM263, KRT18, PLS1, UTP15, TKFC, C1QBP, SNX6, ALDH18A1, TUBGCP3, FGD3, UTP18, EGLN3, ASMTL, P2RY6, HSP90AB1, MAP2K1, HDGFL2, SMARCAD1, DDRGK1, PTEN, RECQL4, GOPC, CLTCL1, PDS5A, PPP1R8, NOPCHAP1, CAPZB, TRMT1, AKAP8L, PICALM, RIGI, BAG1, GALE, TBL3, TRIP10, DNAJB4, SLC25A28, OXSM, HSPA5, ASPM, NARS1, CIAO1, PHB1, RRP12, MYO6, LRBA, USO1, PTGFRN, L3MBTL1, UBE2Z, NAA15, SP100, SUPT6H, NIP7, ARAP1, MRTO4, ARHGAP18, UBTF, EHD1, NPAS1, HSPA1A, RIN3, GAPDH, TP53BP1, LMNB2, HIF1AN, ESR1, SURF6, TP73, BRD4, ZNRF4, GTPBP4, SUGT1, HEATR1, PES1, DNAJB6, NOL9, ENAH, SNRNP70, CFTR, KDM3B, SNX27, PRRC1, C6orf47, SCRN1, MYC, PRDM16, RNF20, RIPK4, NT5C2, TP63, DUSP16, HARS2, UTP14A, TUBB6, ETF1, IQSEC1, GNL1, SGCG, ASAP1, NUPR1, RALY, UBE2M, POLR1D, BRD1, NIN, FKBP8, SNX1, CKAP5, RBM34, BAG5, CFAP184, CUL2, DYNLT1, NOC3L, FECH, MCMBP, SAR1B, WDR12, FBXO7, PPP6R3, HSPB8, NTRK1, TSR1, RPL7L1, GAMT, DNAJB1, S100A4, DNM2, EMD, CAND2, TUBA8, MAP3K1, TIMM44, PBK, HNRNPH1, EGFR, UBC, CEP164, SCAMP1, CENPV, HSPA1L, DNTTIP2, STUB1, TTN, ALKBH1, NOC2L
Column: 41467_2023_38797_MOESM7_ESM.xlsx-4d_BioGRID_RBP-BIOGRID_DNAJB6
Caption: proteins were identified, many of which were unknown to complex with LIS1 (Supplementary Data **4a**)  Supplementary Data 4

Genes (62): BPIFA3, RPL18, CAND1, H2BC21, MRPS6, RPL19, GRPEL1, RNF2, MRPS31, NIPSNAP1, WWP2, COASY, DNAJC21, H2AC14, ESR1, RACK1, DIMT1, VAV2, FBP1, PLEKHA4, MRPS17, CTCF, RPS16, CACYBP, RPL10, SFPQ, FBXW7, SRP14, PRDX1, UBE2N, FAM120A, HSPB1, RCC1, FKBP5, MTERF1, H2BC9, PTCD3, HDAC2, PI4KA, MRPS18B, MRPS23, CAPZB, ZNF622, MRPS7, RPL4, TOP2B, AGRN, RPL7A, DAP3, TOP2A, DLAT, TPT1, FZR1, MRPS27, EZH2, VIRMA, EIF6, RPLP0, DNAJB6, RPL6, NUDCD3, DCTN1
Column: 41467_2023_38797_MOESM7_ESM.xlsx-4d_BioGRID_RBP-BIOGRID_DNAJC21
Caption: proteins were identified, many of which were unknown to complex with LIS1 (Supplementary Data **4a**)  Supplementary Data 4

Genes (326): HERC4, FBXO25, FANCB, SPG11, DHFR2, OFD1, CIC, IFT70A, CUL7, AKAP8L, TXNIP, SMAD9, IARS2, NDC80, DNAJB7, HSPA4L, SAMM50, DNAJB4, WDR35, UBE2M, RECQL4, APOBEC3B, DDB1, CUL3, EGFR, SEC22B, CDC123, KNL1, LCK, MDN1, CDK5RAP2, BAG4, EDRF1, RPGR, HSPA5, PCNT, PIK3R2, PINK1, NCAPG2, LAMTOR1, POLE2, HEXIM1, SACS, SEC16A, GRAMD1A, TUBGCP3, MCMBP, PFKM, NRDC, DNAJC11, CCNF, BRD4, PNPLA5, HSPA1B, MAP1LC3B, DISC1, ATM, SMPD4, TP53BP1, BBS10, TUBGCP6, NPAS1, IFT56, OTUB1, TDRD3, L3MBTL2, PYHIN1, APAF1, AKAP1, FZR1, DNAJC7, DLST, MKNK1, DNAJB5, UFL1, TRIM27, CDC37, UNC93B1, OCRL, DNAJC18, PSMA7, DDRGK1, DNAJB14, ATXN3, AFG3L2, TUBB4B, PTGES3, TOMM34, URGCP, MKS1, HSPA8, PSEN1, TSLIG3A, ADCY9, DDX60, PRKDC, SMAD2, ATXN10, DNAJA2, EGLN3, SURF4, MTR, MTCH1, PPARG, HSPA4, SMG8, PTPN18, FBXW11, RADX, LMBR1L, BUB1B, TARS2, DMXL1, ARHGAP1, DIP2A, HSP90AA1, HSPA2, CNDP2, EHD4, MCM2, APEH, WWOX, TRIM32, BRD7, NR3C2, CACYBP, RPS6KB2, STAU1, PI4KA, NEURL4, NFATC1, BRCA2, CAMKK2, SBF1, CTC1, PFKFB3, BLTP2, ASCC3, WDR62, EML5, WDR41, ITGA4, MLF2, RIPK4, CLTC, NUP155, TELO2, MTO1, MTCH2, TUBA8, CLTA, GNAS, HSPA1L, SKIC3, HNRNPD, AMBRA1, TP53, TPM1, HERC2, ENDOG, NAA50, LAS1L, ESR1, MIS12, ABHD15, MED16, TTLL5, HIF1AN, KCNE3, AR, CRY2, DYNC1I1, PHB1, HNRNPH1, LMAN1, BBS7, USP19, DNAJC12, ECD, CLINT1, POLE, OBSL1, EIF2S3, DNAJA1, IMMP1L, CAD, C5orf34, HAX1, ETFA, WDR19, IFT172, VPS13B, LCMT2, METTL3, POLR2B, LRWD1, NOS2, IQSEC1, MISP, HUS1, DNAJB2, NTRK1, IFT140, DYRK1A, DNAJC3, LLGL1, DPP9, STIP1, TRIM25, PRKN, WDR6, IFT81, RNF5, ST13, SEC24C, DNAJB6, PGD, IPO4, NCDN, VPS13A, MAPK6, PSMB2, PYCR2, NPHP1, PPEF1, TTC1, KIAA0753, LSS, KIF20B, DNAJC5, NUDT19, HSPA1A, PRPF8, RRM1, PGR, ASNS, DCTN4, FUS, RAD9A, HERC5, HSPA6, IFT122, HSPBP1, BIRC3, RAD1, EEF1G, ETFB, MAU2, NOL9, GTF3C2, FUNDC2, PANK4, BAG5, GREB1, BRD2, CDC42BPA, USP11, PFKP, DMXL2, EVC2, ESPL1, FASN, DNAJB8, DNAJC16, ANAPC2, DYNC2H1, OBI1, CCT3, DNAJB12, FAAP20, SPRTN, ATG2A, GART, TMPRSS4, PIK3C2A, DNAJA4, SCLT1, PEG10, TDRD9, SPC25, PLEKHA4, CHCHD3, CPS1, MOCOS, LAMA1, HSPH1, DNA2, DDHD2, DNAJB1, PWP2, NPHP4, SYNPO, DNAJC5B, ITPR3, ALDH9A1, NAE1, POLD1, ALDH3A2, BAG2, TARS1, USP14, POLR1C, NMRAL1, SVIL, NHLRC2, RPAP1, C2CD5, STUB1, NR3C1, HPSE, ELAC2, PLD2, TANGO6, VPS13C, HYOU1, CLUH, TTC3, OGT, RIN3, SUGT1, ENTR1, PFAS, ABCE1, DSN1, HSP90AB1, PMAIP1
Column: 41467_2023_38797_MOESM7_ESM.xlsx-4d_BioGRID_RBP-BIOGRID_DNAJC7
Caption: proteins were identified, many of which were unknown to complex with LIS1 (Supplementary Data **4a**)  Supplementary Data 4

Genes (191): FTSJ3, EHMT2, PMPCB, SND1, RPS21, ZNF512, CBX3, HSPA9, RPS3A, FAM204A, RPL30, HELLS, C1orf52, PPP4R3A, BIRC3, H1-10, C1QBP, ELOC, EMC2, PPP4R2, MMGT1, HSPA4L, CNTROB, BAZ2A, SNRPD2, SMARCAD1, SF3A1, U2AF2, ESR1, XRCC3, CST1, WDR3, PPP3R1, EED, RAD18, RCL1, BAG1, RPS23, ATAD5, SF3B3, TNFRSF21, EGFR, RIT1, TRAP1, TERF2IP, NOP56, SF3B5, METTL13, DNAJB1, HNRNPA1, E2F6, CTR9, WBP11, G3BP1, SF3B1, APP, SNRPB2, RRP12, RPLP0, DDX10, HNRNPA2B1, SIRT1, PYM1, HSPA5, UBTF, SLC4A1AP, KRAS, PPP5C, RPS8, EWSR1, HUWE1, BMS1, FUS, PARP1, HTRA4, HSPH1, NOL8, U2SURP, ERH, PKN2, AGTR1, MACROH2A1, SRPK1, TOP2B, SYNCRIP, ZNF512B, P4HA1, SF3B2, NIFK, PA2G4, RAP1A, RPL4, TPX2, LTV1, CHD1, EGR1, CCDC97, RRP9, SRPK2, HYOU1, WDR5, MEPCE, NOC4L, PPM1G, RPL7A, DHX9, POLR1G, HDLBP, RBBP4, SREK1, DCTN2, ROCK2, SURF4, EIF6, TTC9C, HSPA1L, GNL2, ACTC1, LRRC47, HDGFL2, SF3B6, BRD4, RBM28, NOAZFP, PDLIM5, RPS6, CBX5, PIGS, PMPCA, GDI2, RBM17, HECW2, BTF3L4, SNRPB, RPL7, HMGA1, RPF2, SNRPF, RBM39, PMAIP1, GPATCH11, POP1, HNRNPM, RPL34, MFAP1, PUS7, SRRM2, EIF4G2, LMNA, ANKRD11, H3C1, IKBKG, NIP7, FBXO25, DNAJC8, LAMP1, EIF1AX, NUCLEOLIN, MRPS31, RPP30, RALY, SRRM1, SF3A2, SF3B4, SF3A3, ANXA2, TBL3, NUDT8, PES1, CENPC, BRD2, SLK, RPL17, GTF2A1, APEX1, DDX42, RPL35A, REEP5, WDR75, ATRX, RPL6, COIL, PIN4, SRSF6, ANXA5, NUCB1, YTHDF1, NEDD8, SRP14, RPS12, UBE2N
Column: 41467_2023_38797_MOESM7_ESM.xlsx-4d_BioGRID_RBP-BIOGRID_DNAJC8
Caption: proteins were identified, many of which were unknown to complex with LIS1 (Supplementary Data **4a**)  Supplementary Data 4

Genes (235): H2AC4, NTRK1, COPS5, ARHGEF25, DNPEP, RRP1B, RRP12, SIRT1, H3C7, COIL, NIFK, IPO4, BRD2, EFTUD2, H3C1, CIT, XRCC6, RPL10A, MRTO4, MINK1, WDR36, ZNF512, CLIC4, NOL9, DCAF8, KIF3A, ZSWIM9, CHAF1A, BIRC3, BOP1, GTF2E2, SREK1, ANP32E, RC3H2, NCBP3, BRD4, MYBBP1A, MCM3, DDRGK1, DNAJB4, NOL11, GNL2, HSPA8, GLYR1, RECQL4, CUL3, ESR1, CENPA, TBL3, TPT1, HSPA4, PARP1, HYOU1, H3C8, EP300, SIRT6, EBNA1BP2, CBX5, FOXS1, KIF14, PYHIN1, HNRNPUL1, UTP15, HSPH1, RAD23A, MORN4, SRRM1, FOXM1, RAD21, MSH2, TADA3, SSRP1, MRPL44, DDX10, CTR9, H3C6, RRS1, H3-5, NOP2, MOGS, NIP7, BRD7, ZBTB2, PDCD11, ZC3H13, BAZ1B, RRP15, MOV10, DHX15, RPA3, DDX18, FBXW7, PPM1G, RPL36, RIOK1, TRIM28, HSDL2, PHB1, PFKP, IFT38, WDR12, LARP7, GRSF1, RPF2, PSIP1, RAD18, MCM7, NVL, BMS1, RIT1, ESR2, EIF6, WDR3, NOP14, CUL1, NOP56, HP1BP3, DNTTIP2, H3C11, FBXW8, CHAF1B, PTCD3, NAT10, SNRNP70, CAND1, PRPF6, NUP214, HEATR1, EXOSC10, CDK4, ATG16L1, LSM4, EMG1, LNX1, XRCC5, GTPBP4, H3C3, H3C12, AIM2, MECOM, PPIE, MCM4, PRP4K, HELLS, UBTF, FOXA1, SMARCAD1, ENG, WDR5, NOC2L, XRCC4, UTP18, OBSL1, MRPL13, FOXL2, RPP30, WDR75, HABP4, ARHGEF1, TBC1D32, HSPA9, SCAI, RRP8, NLE1, SERBP1, UTP14A, TRIM26, RPA2, DCUN1D1, H3C4, VDAC1, SRPK1, DDX24, PWP2, KRAS, NOC3L, MEPCE, DDX27, CEBPZ, MAP4K4, IFI16, H3C2, NMRAL1, RSL1D1, GTF3C3, ILF2, HSPA5, H3C10, H4C1, DDX21, ZNF746, H4C9, HSPA2, TSR1, RBM28, FTSJ3, ESF1, BRD3, ACE2, BAG4, BRIX1, RPL7L1, ZNF292, NOP58, SART3, HSPA4L, BRDT, EHMT1, WDR74, GFUS, UTP4, DEK, FOXO1, NOLC1, USP14, ANP32B, MAGOH, TBC1D15, PES1, MCM2, RBM39, RC3H1, FGD4, DNAJC9, AQR, H3-3B, SUZ12, RPA1, AZGP1, RCL1, SUPT16H, SPRING1, CENPV, NOC4L, FNBP4
Column: 41467_2023_38797_MOESM7_ESM.xlsx-4d_BioGRID_RBP-BIOGRID_DNAJC9
Caption: proteins were identified, many of which were unknown to complex with LIS1 (Supplementary Data **4a**)  Supplementary Data 4

Genes (1374): KRT17, ARL6IP4, SART3, DDX54, HSP90B1, FHL2, EEF1A1, DDX17, CMSS1, COPA, PAM16, RPS3, SCO1, RPL3, SBNO1, C9orf78, CANX, PTGES3, EIF3H, PATL1, PPIH, MCM3, SLC4A7, PRMT1, CKMT1A, SRPK2, ORC4, NEK4, RFC3, ACTG1, AHSA1, WDR83, SLC25A6, RPA1, SRP14, RCHY1, ANP32A, NAV1, FN1, AP3M1, EPB41L2, DSG1, AHCYL2, MRPL46, CSRP2, YY1, SNIP1, GSPT1, HSPD1, CNOT11, MRPS26, NPM1, UPP1, RBM19, TFB2M, PTER, GATAD2A, TXNL4A, PPP6R3, SLC7A6OS, FARSB, HSP90AB1, CYLD, NDUFS2, FRG1, SNRPB2, MYH9, SNRPA, SRRM2, METAP2, HNRNPD, CAST, RPL18, LUC7L3, SNF8, CHEK2, NOP2, YBX1, RPS20, RRBP1, DCTPP1, HEXIM1, SIRT6, RPL35A, NTRK1, RPLP0, PGAM5, MAN1B1, ACACA, SLC25A3, DDX23, ZC3HAV1, RPS16, USP9X, ELP1, ANKZF1, MAP7D1, HBS1L, EIF4B, TCOF1, RPL22, KRT1, OLA1, SPTBN1, PHGDH, RPL11, TSLIG3A, TBC1D4, SNU13, GTF2I, COXFA4, SF3B6, PARK7, RFC2, UBR4, DYNC1I2, PFKL, CNBP, ATP5PB, AP3S1, SPRTN, VDAC2, DAZAP1, RPA3, MPLKIP, PEF1, PDIA3, PRKDC, PPARG, RPS27, ARRB1, UFD1, TUBB4B, COPG1, ITGA4, AK2, H1-5, LANCL1, CKAP5, AP1M1, GTPBP10, TFG, NADK2, HECTD1, SCAF11, MBD3, ARHGEF7, ACTA1, CC2D1A, RPS15, XRCC6, UPF1, TSNAX, HIF1A, CHMP1A, DNAJA3, CRY1, TTC27, RPL26, PRRC2C, KPNA1, CFL1, FYN, CSE1L, AIFM1, CPS1, FZR1, NAP1L4, COASY, RPL19, SLC25A5, NDUFA13, GART, LPP, CUL5, RANGAP1, CSNK2A2, KPNA4, MMGT1, HDHD5, RPS21, MATR3, LUC7L, DHX30, NCDN, EXOSC3, H1-10, EIF3F, G3BP2, YWHAG, PRPSAP1, PAF1, EIF5B, IFI16, EXOSC4, RPL27, EIF1AX, AIMP2, DNPEP, CUL4A, RAD50, SMAP1, FNBP1L, DDX6, GTPBP4, MRPL12, LSM7, HSDL2, PRPS2, RAD21, AGR2, FEN1, CCT4, ENO1, PELP1, DDX21, SERPINB6, EEF1D, RAN, PUS7, MRPL49, BCAS2, ALDH18A1, ISY1, GNB1L, AFG2A, RBM22, TTC1, BTF3L4, PFDN2, RAPH1, USP7, ARHGEF2, ACTL8, MTCL1, RBM8A, AGK, COLGALT1, HADHA, CNN2, PSMA1, SRSF1, BRD7, GSR, DEK, KRT2, MRPS31, RPL14, BAIAP2L1, RPS25, ASPH, TIMM50, ZNF622, RPS24, PACSIN3, SRP19, CLPX, DNMT1, ESS2, MRPS33, EIF3I, HDLBP, IGF2BP3, AARSD1, HMGA1, SEC24A, BRI3BP, LDHA, VCP, VCPIP1, HSF1, HSP90AA1, PSME3, ECH1, SMC3, UNC45A, PSMB5, DRG1, EIF3B, SF3A2, MAT2A, CAD, RAB18, IGF2BP1, KIF20A, PSMD9, HNRNPU, TXN, GTF2E1, GNL1, HSPA9, NIP7, CTPS1, CLUH, TXNDC5, RPP40, NOSIP, KRR1, AHNAK, NARS1, LSG1, ZNF593, AIRE, EMG1, PA2G4, YWHAE, ATP5PD, EIF4E, TRMT112, EXOSC6, PTDSS1, PRPF6, BIRC3, GOLIM4, HINFP, EIF2A, STAU1, PKN2, MED12, LRRC40, NUDT21, FANCD2, PTPN11, CYFIP1, ATG7, PPP2R2A, HTATSF1, PINK1, GOLGA2, FLG2, ATP5F1C, RSL1D1, DUX4, TMPO, LRRC8D, KHSRP, DUSP23, DPY30, SF3B5, MCM5, KTN1, TRAPPC3, UBE2H, RPS7, CKAP4, HSPA8, DNAAF10, S100A10, AP3D1, C1QBP, GPATCH1, EMC4, NDUFA8, EXOC2, ABCF1, TOP1, RPS10, SMC4, HSPA1A, KIF14, CEBPZ, MYL6, RPS27A, USP39, ABCF2, WNT11, SRGAP2, HNRNPA2B1, HYPK, TACC2, H2AC14, SNW1, SPATS2, PFKP, CTNND1, AR, CD2BP2, SSRP1, SEC23B, POLR2H, BRIX1, SLC25A4, MCM6, SDF2L1, CLIC1, RPS13, PPEF1, MAP4, BAG5, AIMP1, PRRC2A, ACTB, SERBP1, MAP1S, ACBD3, KIF4A, NOP16, PLOD1, MAGOH, PCMT1, ILF3, SNRPD3, SRRM1, NIPSNAP1, USP5, PRC1, WDR5, GRK5, GSTK1, USP8, MRPS10, RPS5, HLTF, RPAP1, HNRNPH1, TCAF1, AP2B1, PIP4K2C, C8orf82, RACK1, MTF1, DDX59, PSMC3, MOGS, BTF3, MTHFD1L, ARPC3, NAF1, ISG15, LONP2, EIF3C, RPL30, HDGFL2, IBA57, HSPB1, MARCKS, TSR1, YWHAQ, MSI2, NUMA1, XRCC5, CHAMP1, LRRC47, EWSR1, GNL2, ELOC, ZRANB2, ANLN, AFG2B, RNF4, MYC, SRPRB, PTRH2, PDCD4, EZH2, RBM26, PC, U2AF2, RSU1, PSMB2, LYSMD2, FSCN1, MAT2B, PGLS, BAP1, KRAS, PPP1CB, FXR2, MRPS5, POLR1C, RANBP2, NAMPT, SMARCA5, HDGF, TRIP6, RFC1, VAPA, MAP7, FXR1, AP2A2, CHMP4B, SSR1, PKP3, BRD4, FBXO22, CCDC47, CCT2, RRP1B, PDRG1, AP1G1, MEPCE, RPS6, NUP155, ILK, DIDO1, PRDX6, RUVBL2, EMC3, RALB, MRPS16, IMPDH2, ACADVL, PRDX5, MRTO4, GNL3, NAXE, LETM1, DPM1, TSLIG3B, TPM3, CDC5L, GID8, LYN, TARS1, DIAPH1, PRDX2, RPS17, TUBA1A, SNRPD1, EDF1, AHCY, LONP1, CIT, DNAJB1, PRKAG1, HNRNPUL1, IRF7, CTSZ, SND1, EIF5A, LEO1, GIT1, EIF4E2, RPL32, ASB1, EGFR, CCDC86, PRPS1, RPL28, MCM2, RPLP1, FGR, ANXA1, ELOB, PPM1G, HSPA14, SPAG5, WWP2, CDC73, EIF2S1, NOP10, TXLNG, PRSS56, CAPRIN1, PPIE, UFL1, MCMBP, PSME2, VIRMA, SNRPN, SOCS1, SLC3A2, SMCHD1, EIF3D, UBE2O, SUMO2, PHB2, LRPPRC, DDX3X, RBM4, CWF19L2, EZR, OPA1, EXOSC7, NCAPH, EIF4A3, KRT6B, NEK9, DIAPH3, DSTN, PRDX1, WBP4, TPM4, AQR, SF1, JMJD6, PRKAA1, DNAJC10, IPO7, VCAM1, DNAJC2, KRI1, NFIC, ELAC2, WNK1, FAM50A, CHD1, MCM7, PPP2CA, PTBP1, PSMD3, SLC1A3, PRDX3, KRT6C, NIPBL, LYAR, NAA15, CHTF18, LDHB, CARMIL1, CDK13, AAR2, MRPS2, AP2M1, POLD1, SF3B1, USP37, RPA2, RARS1, CMBL, SREK1, FTSJ3, DARS2, RPL27A, CCDC124, PCBP1, EEF1A2, STIM1, PWP1, MRPL22, CBS, AP3B1, NACA, PSMC4, TRMT10C, SRP72, BMI1, ANKRD55, HNRNPK, BUD31, TCERG1, PARP1, CSNK2B, GRSF1, LSM4, SRSF2, EIF3J, DDX55, NOLC1, NEMF, RPL6, GAR1, GMDS, PLCB3, FLNA, GOLGA4, YWHAB, EMC1, SUPT16H, GGCT, PABPC4, FUS, MIF, CDV3, RDH13, NUPR1, KIN, DHX35, RPUSD2, NCAPD2, TRIM28, YWHAZ, CUL9, NONO, ANXA2, AMPD2, HDAC2, PTPMT1, U2AF1, USP10, RNPS1, ZC3H4, DNAJC17, RPS3A, RPL10, PDS5A, ZGPAT, RIT1, SHC1, SYNCRIP, PPP1CC, SLC25A10, HNRNPDL, CDC40, GLOD4, PLIN3, DLAT, PRIM2, RTF2, SSBP1, SCAF8, SRRT, ITFG1, HNRNPA0, HSPA6, ECT2, SH3GL1, SF3A3, SFPQ, SRPRA, APEX1, HNRNPA1, RPS18, KARS1, NAP1L1, HSD17B4, RPL13A, UBA1, KIF1C, ATAD3A, POLA1, PSIP1, WAPL, POLDIP2, MRE11, SYF2, RPN2, MYH10, CAPNS1, GPD2, HSPA5, ATXN3, EXOSC10, DDX18, TUBB, CUL3, KRT13, CNP, HNRNPA3, U2AF1L4, MORF4L1, LARP1, TRIP13, MRPL28, SRSF5, SF3A1, SLX9, HSPA4, SNRNP70, DECR1, CARM1, CAPN2, GTF2F1, KDF1, ALDOA, IAH1, SF3B2, THOC6, HSD17B10, RAVER1, POLR2A, IWS1, SNCA, KIF23, IARS1, ERP44, RPL10A, MRPL54, STAT3, NBR1, LASP1, SIN3A, RPL18A, EEFSEC, H1-2, SNRPB, TSSC4, PUF60, XAB2, SEC24C, MRPS14, CPSF6, MAPK1, TFIP11, GCN1, FAU, ZNF217, RAB5C, CAVIN1, ISOC1, SON, SMARCA4, CSNK2A1, RIOK2, EFTUD2, RANBP9, PLS3, EML4, SMARCE1, MRPL23, SRSF7, ETF1, SNRPF, RPS15A, PIH1D1, LGALS1, SMARCAD1, NOP58, DAP3, MRPS28, TRIM47, RPL4, SF3B3, DDOST, DKC1, CTNNBL1, TAF15, WASF2, GAPDH, TXNRD1, DUS3L, CCT5, RIOK1, SYNE2, DSP, SMARCC2, CRNKL1, RFC5, HDAC6, ACLY, SPR, SUB1, MRPS34, PSMD2, CTR9, CSNK1A1, SRSF3, WBP11, SKP1, PNN, KIF21A, CDK2, RPL35, RPL24, GTF2E2, ZNHIT2, PKM, RPS28, TUBA4A, MTDH, UPF3B, HMGB1, ANP32B, EXOSC9, EIF2S3, ACOT9, MYL12A, KRT8, SNRPG, PSMC1, NMT1, PPIA, CCDC8, VPS35, GTF2B, HARS1, DHX15, CAND1, IRS2, FARSA, HADHB, TRIP10, TSN, SLC25A1, SRP68, CARS1, COPB2, RBM14, PPA1, RTF1, XPO5, RPS23, UTP14A, KRT14, PRDX4, TAGLN2, CSDE1, TRAPPC2B, HSPH1, FHOD1, PDCD6IP, SLK, LUC7L2, PCBP2, RPS14, DNAJA4, RRP12, CCT7, UBAP2L, AP1B1, CCT8, TPR, CDK9, DNAJA1, IK, BUB3, CEP170, IPO5, HDAC5, HACD3, YWHAH, DHX36, G6PD, AKTIP, NME1-NME2, ARCN1, FASN, BRCA1, PSMA3, TUBA1C, MRPS18B, SRPK1, DCTN1, NHP2, RRM1, DHCR24, NSUN2, MTHFD1, NDUFA5, ZBTB2, CRY2, IMMT, FBL, HNRNPM, RNF20, NIFK, ZNF638, NUCLEOLIN, EMC2, AFG3L2, MDC1, PDIA6, FKBP5, RPL17, PFKM, CAVIN3, ARPC4, MSH6, RPL13, CRIP2, RPL12, GSK3B, PABPC1, TOP2B, SNRPE, MLKL, PYM1, KIF11, GLUD1, DARS1, CBR1, EIF3A, RBM3, EIF3K, NAA40, DNAJC19, PRPF19, GEMIN5, CSTB, PYCR1, PPP2R1A, MRPS7, SNRNP200, DNAJB4, KRT18, EIF4A1, TLN1, NPLOC4, PSMA7, RECQL, OTUD6B, RBMX, PSMA5, SSB, GTF2F2, SF3B4, ATP1A1, BIRC6, MRPS22, YRDC, LSM8, UBE2L3, YBX3, FKBP3, SMU1, RPS4X, NOP56, CCAR2, HP1BP3, MCM4, TCP1, SERPINB1, FBXO3, RC3H1, MYO1E, PNO1, HDAC10, EIF2S2, SEC23A, IQGAP1, ISOC2, HIGD1A, GRB2, RPL21, CCT3, CALM1, LANCL2, CTNNB1, SMARCC1, CUL7, KIF2A, KPNA2, INTS3, WARS2, PPP2R5D, RBM42, NEDD4L, TUFM, ATP5F1A, STIP1, HCCS, MACF1, CTNNA1, USP24, BASP1, GPATCH4, ECI2, NOB1, STARD7, DNTTIP2, CACYBP, ARHGEF1, RPL5, EBNA1BP2, TJP1, PRPF8, KRT9, ARRB2, MRPL11, HELLS, MRPL39, LSM1, RPS2, CDKN1A, RBM45, H2AZ2, KRT10, FLYWCH2, MORF4L2, GRWD1, ABCD3, MRPS21, AP2A1, CBX3, NCKAP1, BAG2, NCBP1, GMPS, PPFIBP1, RPSA, GPN1, DDRGK1, MRPS35, BOLA2, CNOT12, ZNF746, RBM39, MDH1, RPLP2, PLOD3, SRP9, NELFB, ATP5F1B, DCD, UGGT1, NTPCR, FLII, RBM6, SMC2, LARP4, SNX1, CPT1A, YARS1, EAPP, CRKL, KPNB1, CIRBP, SNRPD2, NDUFS3, NELFE, MRPS17, HDHD3, RNF2, MRPL47, CLTC, ESR1, PTCD3, DIS3, PDZD8, LTV1, DDX24, U2SURP, RUVBL1, PARVA, FAM91A1, ADSL, EXOSC2, RPL7A, EIF3E, EFHD2, EIF4G1, RPL23, PRMT5, ADI1, MRPS9, KCTD6, STAG2, RPL15, SNRPC, CYC1, MSN, NUDC, SHMT2, DDX20, CHMP4C, TUBB8, ZMYND11, PNPT1, RPN1, NCAPG, H2AC20, PDAP1, SUPT5H, POLR2C, DDB1, TRIM14, RPS11, LRRFIP1, PFAS, CHD4, GSTM3, SDCBP, KIF5B, SNRPA1, DYNLL1, FLNB, SPTAN1, RPL7, FN3KRP, LARP7, RIF1, PAICS, NR2C2, TKT, RTCB, TXNDC12, RPS12, MOCS2, PELO, MRM3, GOLGB1, STRAP, PBK, TIMM44, ANKHD1, MRPS23, NIPSNAP2, DNAJB12, ATG10, TK1, ATP5MF-PTCD1, GFPT1, CAPZA2, RPS9, DNAJC15, CCDC12, CCT6A, H4C1, VIM, PPP6R1, EIF2AK2, LARS1, TUBB6, DDX39B, RPS26, PSME1, PAPSS2, CAPZB, CHD3, ASPSCR1, RPL23A, BAG3, PPP1CA, RBBP7, SSR4, PQBP1, ELP3, PRPF4, ERC1, EEF1B2, CDK1, DDX47, USP14, MAGOHB, FASTKD4, ARHGAP35, TUBA1B, RPL36, SMC1A, PALLD, GCLM, COPE, PIN1, MTREX, RPL22L1, SKIC8, PAXBP1, RPL38, ALYREF, PFN2, TRMT1L, PSPC1, PLEC, RFC4, HNRNPC, PAN2, LMNA, HNRNPAB, PLEKHA4, CAPZA1, CIC, GDA, MRRF, KPNA6, SLIRP, SCARB2, RECQL4, MSH2, BRF1, LSM2, PSMD13, RTRAF, EIF3L, SLC30A1, TRIM25, DNAJC9, DNAJA2, YTHDF3, DIMT1, CTH, UBR5, GIGYF2, H2BC13, ATP5PO, RPAP3, SERPINH1, BYSL, TXNL1, EIF2B4, RCC2, HNRNPF, MED13, PRP4K, RDX, PSMD1, GPI, DYNC1H1, SET, CHLSN, LGALS9, HNRNPH2, RPS19, AKAP13, TRIR, CTPS2, YARS2, TP53, MYBBP1A, RPL8, MRPL14, PPIB, SNRNP40, G3BP1, CNOT9, HUWE1, RPS8, CCDC51, EIF6, EPRS1, ANP32E, EIF3M, CLASP1, NME1, DDX1, KRT16, TXLNA, NDUFS8, SART1, PHB1, SUZ12, OGT, TUBG1, EEF2, SUN1, ZC3HAV1L, UBE2M, ROCK2, COPS5, ZC3H18, ACTR5, THRAP3, PDCD6, MDM2, AHNAK2, KRT5, RPL9, MRPS27, TRMT1, MRPS25, ERCC5, SRSF6, UBE2N, SH3GLB2, RNF40, CLASP2, EEF1E1, NDUFA9, ECD, DHX9, DUT, DDX5, DHX38, ABCF3, EIF3G, EIF4G2, ZC3H15, ILF2, AURKA, HNRNPR, RPL31, ASXL1, OBSL1, FNBP4, MT-CO2, TPP2, EEF1G, PRPF3, MRPL41, VARS1, CCDC137, P4HB, PHLDA3, FOXK1, PRPSAP2, TOE1, SPC25, TOP2A, PRPF31, CARS2, KRT6A, EED, LRRC59, RNPEP, TUBB2B
Column: 41467_2023_38797_MOESM7_ESM.xlsx-4d_BioGRID_RBP-BIOGRID_EFTUD2
Caption: proteins were identified, many of which were unknown to complex with LIS1 (Supplementary Data **4a**)  Supplementary Data 4

Genes (722): CCDC50, ANXA5, IVNS1ABP, ARHGEF12, CDC5L, RPL26, PHB1, ASPRV1, ARF3, ACAA2, SRSF9, WWP2, DTX3, NEK4, H4C1, MRPS23, EIF3F, UBE2I, MRPS9, FLG, ARRB1, LARP7, SRSF7, SNRNP70, NCOA5, ALYREF, GM2A, PTCD1, UBR2, FAM120A, GTF2A1, SRSF1, UBE2K, MRPL50, FUBP1, NBEAL1, NXF1, RBM6, MRPL38, WDR77, DDX28, ELAVL1, MALSU1, PTMA, BIRC3, TARDBP, VRK1, KRT9, NEDD1, DDX3X, MTF1, KRT6A, SSBP1, IFIT2, DHX30, RPA2, YWHAE, NDN, MRPL47, FASN, CCNK, SRC, MRPL13, KHDRBS2, RBM22, MRPS18A, RACK1, CDK9, MYL12A, UBR1, SNRPF, PCBP1, LGALS7, GAN, TNPO1, FN1, CUL1, YTHDC1, ALPK3, XIAP, GSTP1, SNRPB, TOP1, PTCD3, RAD50, MYLK2, MRPL57, ANGEL2, SUGP2, MEPCE, HNRNPD, NMRAL1, PIH1D1, NCCRP1, PKP1, PTBP1, PABPN1, ESR1, METTL14, ENO1, MRPL45, H3-3A, VHL, MSN, HNRNPL, RPS7, NNT, NUDCD2, CUL3, MRPL18, RPSA, GSN, LMNB1, RC3H1, FAM120C, PSPC1, ANXA1, EIF2B3, KIF23, RBM8A, ARAF, DHX15, SCAI, RBM10, FYN, EIF4B, LIG4, RECQL4, LARP1, AIMP2, RPS6KB2, ACIN1, DDX17, DCD, EIF4EBP1, HNRNPUL2, MRPL4, DHX9, PSMA3, DHX36, MRPL15, HDAC5, PAIP2B, RPS15, RBM27, MRPL9, TNIP2, IGF2BP1, PRKN, MRPS5, RPS27A, NDUFAF8, MAST1, ZNF326, MRPL39, AKR1B10, ADA, H2AX, INSIG2, RBM3, HIPK3, TSLIG3B, KHDRBS1, ATP5F1A, SNRPD3, SNRPC, ALB, DSG1, BRCA1, NUDT21, DNAJA3, RPLP2, AQR, TSC22D4, HNRNPH3, GRSF1, RNF31, MYEF2, CIT, PRRC2A, CUL5, IFIT3, PHF5A, ECT2, LENG8, TRIM37, DDX21, PRMT2, DNAJC2, PPIE, PRKDC, TMPO, IGF2BP2, STAU1, FLG2, KRT6B, LTV1, G3BP2, P4HB, FREM2, HNRNPK, SHLD2, RBM45, AGR2, HNRNPA1L2, PRPF31, MRPS18C, TNPO2, PHF3, CYLD, AGRN, LDHA, HSPD1, HSPA1A, NSUN5, PURA, CDC42, RANBP9, RBMX, DIMT1, EIF4A2, SF3A2, CHD4, MRPL58, MSI2, CYB5B, SRSF6, MCM2, MEF2A, CARS1, KRT14, ZC3HC1, DNAJB1, KHSRP, HRNR, RPAP1, MAP2K1, CCAR1, KRT2, AAR2, CARF, LRPPRC, ACTB, SSB, CCNT1, THAP12, OBSL1, RBM15, DNAJC19, LSM14A, TP53, TSHR, SRRM2, KCNA6, MYH9, CUL2, MRPL21, KAT8, NAMPT, CAPZB, HAL, HNRNPA2B1, MYC, FRMD4A, TNK1, ANXA2, MRPL27, RPA3, BRD4, SREK1, CELF2, SAFB, PTEN, SCAF8, PKM, PLOD3, ADAR, MRPL3, H2AC4, PPT1, ZC3H4, CUL7, XRCC6, KRT16, ARG1, CPSF7, ARRB2, HSPA8, DPP4, WDR33, SFPQ, SRSF10, DAP3, MRPS35, HEY1, ATG16L1, SLC9A1, HEXIM1, SYNCRIP, CHMP4B, IFI16, PABPC5, DROSHA, MRPS24, PHGDH, PAPOLA, GADD45A, HNRNPU, QKI, DNAJC12, U2AF2, BTF3, FARS2, RNF4, RPS6, PPIA, STRAP, PSMD9, PARD6B, CSF2, PRRC2B, SPRING1, HSP90AB1, COX15, PINK1, FEN1, KRT33A, PRPF19, NFATC2, XRCC5, NUCLEOLIN, HNRNPAB, HNRNPA1, VCP, MRPL28, KRT83, PLOD1, CDK2, PPIL1, CHTOP, HDAC4, NGRN, CANX, MBNL1, ITFG1, PNO1, RPL38, PRRC1, EPPK1, MRPL46, ITGA4, MCAT, EED, HNRNPUL1, YTHDF2, TDRD3, NTRK1, ANLN, KIF14, NEDD4, CENPC, SCAF11, G3BP1, CHUK, PLOD2, FOXP3, AFDN, XAB2, HSPE1, KRT34, ZWINT, RPS15A, TRUB2, TFEC, LAMP1, SUPV3L1, TAF15, POLDIP3, C3, RBFOX2, LCN2, DDX23, PRC1, CALML5, UBQLN2, AURKB, NCBP1, RNF2, PDCD11, BMP4, COPB2, NR3C1, XRN1, GLO1, RBM5, MATR3, HSPA2, UFL1, CSMD1, FASTKD2, SNRNP200, PPL, WDR5, CKMT1A, NUPR1, SYTL2, H3C1, MRPL35, IL36G, IGSF8, PCBP2, FBP1, RPS5, SF1, PRMT8, EXOSC4, MRPL22, PER2, FUBP3, HMGA1, RRP1B, SRSF4, NR0B2, MRPL10, YWHAQ, PABPC1, SRRT, ZCCHC3, PNN, RC3H2, CLTC, NAA40, SNAI1, FIP1L1, CAND1, APP, VCAM1, MRPL52, RAVER1, DNAJC8, PRPF8, XPO1, YBX3, NKRF, AURKA, SF3B6, MCM5, KRT17, FUS, CDKN2AIP, GADD45GIP1, RTCB, DUSP11, RALY, MRPL11, SRSF3, YWHAZ, LMNA, MRPS2, MRPL32, EIF2B1, MRPL44, RPS3A, FDPS, MRPL37, EEF2, FANCD2, PRMT1, YLPM1, HNRNPA3, GAPDH, NFX1, DCUN1D1, SMURF1, RBM14, SNRPD1, GTF2I, MAEL, DNTTIP2, HSPA9, CHD3, HEATR3, NUP205, RAVER2, TUBGCP3, SSRP1, CTSD, PAN2, RNF14, GTF2E2, HNRNPH1, MOV10, ROCK1, YARS2, GART, PHB2, A2ML1, PRPF40A, BRINP1, MDM2, NONO, KIF20A, ILF2, VRK3, MRPS18B, RBMS1, CMTR1, PDCL, SPDL1, MRPL1, PDHA1, TASOR, RPA1, CTNNB1, CSTF3, RBM39, AASDHPPT, CCDC8, GDE1, GSPT1, PDCD4, FBXW11, PFN1, ADARB1, KRT80, STUB1, CPSF6, IGF2BP3, KLHL20, OGT, DAZL, HNRNPCL2, ZC3H18, MRPS27, EWSR1, PGK1, MRPS7, SEC31A, AKAP8, NEDD8, ZNF638, RPUSD3, FBXO6, FLNA, ERG, EGFR, SEC16A, ATP5F1B, PCF11, SMN1, NFKBIA, HNRNPDL, WDR82, DKC1, CARM1, PPP2R1A, MRPL24, CALR, RBM15B, NFATC1, SNW1, CHERP, RNF43, JUP, RBM12B, KRT15, HNRNPF, RIOK1, PLEKHA4, RPS21, IQGAP1, PRSS3, SDHA, ITPA, KRT5, PUF60, SCAF4, DDX49, CLK1, XRN2, DDX6, DDX1, KRT79, YAP1, LGALS9, HMBS, MX1, CD4, MRPL43, MTDH, MARK2, CPSF2, RPS6KA3, RBM12, ZFR, TRA2B, TNF, SLTM, RPS8, CAPRIN1, MRPS10, DDX5, RPS3, H1-4, PPP5C, HSPA5, CLIC4, CSTF1, USP5, NPM1, MRPS15, PRPF4, HNRNPC, KPRP, STRBP, DNAJC10, CELF1, IVL, RCHY1, PRDX1, ZFP91, SRPK1, DSP, HNRNPR, SRPK2, EIF3H, TRAF6, INSIG1, FBXW7, CDC37, HSP90AA1, PPP1R26, NR2C2, MRPL16, ATP5PB, KRT78, COPS5, RBM7, PICALM, RBM20, CRIP1, MRPS28, BRD7, PTBP2, RTRAF, CIRBP, YAF2, ZC3H13, LARP1B, ASB2, BAG1, APOBEC3B, RBM26, EFTUD2, HSPB1, CFL1, CSDE1, ILF3, EIF4A3, TRIM25, POF1B, KRT1, CALCOCO2, HNRNPA0, KRT10, MRPS22, CAPN2, TOPORS, ICAM1, PABPC4, PAIP2, ARID2, CALML3, KPLCE, PNP, CUL4B, DAZAP1, HDAC6, ALDOA, NOP56, APEX1, BCL2L1, DUT, FAF1, PLPBP, RPL27A, PRMT3, SAFB2, MRPL19, DDRGK1, MRPS30, PSMB4, MTERF3, FGF11, SRP72, RAB1A, HNRNPH2, H3-4, ARHGAP23, KRT6C, RBM33, RNASE1, UPF1, MRPL48, NOS2, ARIH2, PPHLN1, GTF2F1, MRPS31, CCAR2, EEF1G, EEF1A1, TPI1, RBM42, HNRNPM, CD81, SNRPD2, ECPAS, H1-10, SNRPA, AHSA1, SAP25
Column: 41467_2023_38797_MOESM7_ESM.xlsx-4d_BioGRID_RBP-BIOGRID_HNRNPA1
Caption: proteins were identified, many of which were unknown to complex with LIS1 (Supplementary Data **4a**)  Supplementary Data 4

Genes (287): HNRNPC, SF3A1, DCPS, HDAC5, SF3A2, VHL, ATP5F1B, H3C1, CLK1, HNRNPH1, RPA3, G3BP1, MAU2, CYB5B, CDK9, METTL14, CHMP2A, RNF43, PTMA, HNRNPH3, BRD7, CUL4B, CUL7, CD81, YWHAE, U2AF2, RBM39, PRP4K, MAP1LC3B, RPS16, MRPS26, ATP1B1, SRPK2, SOX2, STARD9, RHOBTB1, SSBP1, METTL3, ITGA4, HNRNPA1L2, NDN, PUF60, RBMX, FASTKD4, HNRNPD, IFIT3, BIRC3, RPS13, DPP4, SNRPC, ITFG1, STK24, FGR, IGF2BP2, CELF1, TAX1BP1, REST, RBMS1, RPA1, MDH2, RBM8A, PHB1, CPSF1, ATG13, EEF1G, NR2C2, ARHGDIA, MRPL58, RC3H1, CUL1, BRCA1, PLOD1, PPIE, KIF14, ANLN, BTRC, FZR1, TNPO1, UBE2N, UBC, RIOK1, NEK4, COPS5, SNRNP70, RPA2, RNF2, CRY1, DDX17, RTCB, IL7R, H4C1, PGK1, FGF11, PAN2, GRSF1, TNIP2, TAF15, GCN1, WDR77, HNRNPK, WDR5, MTRES1, RSU1, DHX9, EED, NGRN, SRRM2, HNRNPA1, WDR76, CHMP4B, IGSF8, CUL5, CUL2, HNRNPA3, SNRPA, BRD4, CDC37, ARMC12, CAPZB, HNRNPH2, RBM6, TOMM5, DCUN1D1, PHB2, KIF23, FASTKD3, RBX1, AGR2, PABPC1, SNAI1, RPS28, USP37, METTL17, RBM45, CHMP4C, SIRT7, ZBTB1, PSPC1, NONO, NTRK1, UBQLN2, CAND1, TOP1, IGF2BP1, EEF2, CIT, LSM14A, SPOP, BTF3, VRK1, CHCHD1, PHF6, RAB7A, EWSR1, ARIH2, NFX1, VCAM1, AAR2, SRP9, DDX5, WWP2, HNRNPDL, RECQL4, PTBP1, PSMA3, PRC1, HMGB1, PLEKHA4, UQCRC2, SREK1, TMPO, SNW1, HSPA8, PINK1, CD274, HNRNPF, SNRPB, PER2, TARDBP, TOP3B, PIH1D1, HNRNPA2B1, LARP7, ITPA, MYC, PRNP, FDPS, FN1, NEDD8, RAB5A, RAD21, ILF3, UPF1, PRMT8, MCM5, ZFAND6, EFTUD2, HNRNPAB, MTIF3, SPRTN, MCM2, UFL1, CPSF6, RBM42, MTERF3, GAPDH, HSPA5, SSRP1, TP63, FUS, DAZL, FANCD2, PLPBP, HNRNPL, BAG1, NGB, MRRF, PRKN, PMPCB, USP14, WWOX, CUL3, MATR3, KIF20A, OASL, STAU1, NUDCD2, DDX6, SFPQ, MYO6, ELAVL1, ECT2, HTRA4, LIN28A, NMRAL1, DDRGK1, SYNCRIP, PAIP2, CRIP1, ESR1, HEXIM1, CNBP, RAB10, INS, CHD3, H2BC3, FERMT2, C8orf82, ZC3H18, ICAM1, LGALS9, FBXW11, PABPC5, MAP4K3, ISG15, PCBP1, ARRB1, HDGF, HSD17B10, SNRPF, MYLK2, XRN2, PTEN, EGFR, SMURF1, MRPS12, MEPCE, OBSL1, GAS2, FBP1, COPB2, NUPR1, HNRNPU, MTDH, DUSP14, RAB1A, TRIM25, RNF4, RPLP2, LMNA, FBXW7, CHD4, LMNB1, RBM14, DDX21, FAF1, TRUB2
Column: 41467_2023_38797_MOESM7_ESM.xlsx-4d_BioGRID_RBP-BIOGRID_HNRNPA3
Caption: proteins were identified, many of which were unknown to complex with LIS1 (Supplementary Data **4a**)  Supplementary Data 4

Paper: PMC10244377 (part 2 of 7)
